Paper: PMC12605539
Gene lists read by software from the paper's tables and supplementary files (Rummagene). Names were converted to human gene symbols, whatever the organism studied; row order is not kept.

Column: tcr-14-10-7157.nxml-Table_3-Gene
Genes (7): MAST1, MISP, MUC13, OLR1, PAQR4, RBMS2, SIM2
